Paper: PMC9892181
Source: Rummagene, which extracts columns of genes from supplementary tables. Genes are given as human symbols even where the study used another organism, and not in the table's order.

Column: fmed-10-1095344.nxml--Gene
Caption: (Beijing, China) Co., Ltd., and the sequences of the primers used are listed in **Table 1**  Primers used in real-time PCRIFN-γIL-6IL-4IL17AIL-10GAPDH
Genes (5): IL10, IL17A, IL4, IL6, GAPDH
